Paper: PMC6547580
Gene lists read by software from the paper's tables and supplementary files (Rummagene). Names were converted to human gene symbols, whatever the organism studied; row order is not kept.

Column: 12864_2019_5849_MOESM3_ESM.xlsx-RHO-Gene; 12864_2019_5849_MOESM3_ESM.xlsx-ICC-Gene
Caption: expression levels in log2 scale in both platforms. We observed that in our dataset 2**3**  Table S3. PAM50 genes correlation and inter-rate agreement analyses. Correlation analysis using the Spearman’s rho where the gene expression measured in RNA-Seq and NanoString nCounter® are compared. The inter-rater agreement analysis for the PAM50 genes was based on the Cohen’s kappa calculation using two-way mixed effect single measures. The statistics and p-values are provided in both analyses. (XLSX 17 kb)
Genes (50): ACTR3B, ANLN, BAG1, BCL2, BIRC5, BLVRA, CCNB1, CCNE1, CDC20, CDC6, CDH3, CENPF, CEP55, CXXC5, EGFR, ERBB2, ESR1, EXO1, FGFR4, FOXA1, FOXC1, GPR160, GRB7, KIF2C, KRT14, KRT17, KRT5, MAPT, MDM2, MELK, MIA, MKI67, MLPH, MMP11, MYBL2, MYC, NAT1, NDC80, NUF2, ORC6, PGR, PHGDH, PTTG1, RRM2, SFRP1, SLC39A6, TMEM45B, TYMS, UBE2C, UBE2T
